Paper: PMC2955852
Source: Rummagene, which extracts columns of genes from supplementary tables. Genes are given as human symbols even where the study used another organism, and not in the table's order.

Column: v1.xml-Table_1-Unnamed_1
Genes (8): SLFN12L, RORA, GRM8, CDH13, EIF3F, DDX50, CCR9, DDX21
